Paper: PMC3071670
Source: Rummagene, which extracts columns of genes from supplementary tables. Genes are given as human symbols even where the study used another organism, and not in the table's order.

Column: ddr048.nxml--Protein
Caption: we set a stringent threshold by considering only those with a calculated significance of <0.0**1**  Proteins with altered abundance in the mitochondria of CCCP-treated cellsIncreased proteinsPARKINDRP1Autophagy relatedNBR1p62/SQSTM1MAP1LC3B2;MAP1LC3BGABARAPL2ATP6V1B2ATP6V1E1ATP6V1C1ATP6V1AUPS relatedUbiquitinPSMA2PSMB5PSMA1PSMB3PSMB6PSMA6PSMB4PSMA7PSMA4PSMA3PSMB1PSMA5PSMD6PSMD2Decreased proteinscMFN1MFN2TOM70MIRO1/RHOT1CPT1AMOSC2MITONEET/CISD1GPAMMIRO2/RHOT2FIS1
Genes (26): PSMA4, PSMA1, PSMA7, PSMA5, PSMA2, PSMA6, PSMD6, ATP6V1B2, PSMB4, PSMB1, PSMA3, ATP6V1E1, ATP6V1A, PSMD2, NBR1, GABARAPL2, ATP6V1C1, MFN1, MFN2, PSMB3, FIS1, MTARC2, PSMB6, PSMB5, CPT1A, GPAM
